Paper: PMC7676376
Gene lists read by software from the paper's tables and supplementary files (Rummagene). Names were converted to human gene symbols, whatever the organism studied; row order is not kept.

Column: peerj-08-9302-s001.xlsx-Obesity_Alone_Genes-markerNames
Caption: relation data was conducted by using Pathway Studio (http://www.pathwaystudio.com), and results were organized into **Supplemental Information 1**  Raw data and results  Click here for additional data file
Genes (346): CYP4A11, GSR, CPT1B, TRPV1, CD40, CYP1B1, SIRT2, ACE, TAS1R3, SST, HSPA1A, SH2B1, PCSK1, TRIM63, OSTN, F2, DUSP9, FOXO1, GUCA2B, ST3GAL5, SOCS1, SGMS2, TLR9, APOA1, GHR, RHOA, ELOVL5, IL18, CASP1, MTTP, BACE1, H6PD, TLR5, SERPINF1, STING1, TNFRSF9, ATRN, ADRB3, PEMT, AGTR1, APLN, IGFBP1, CYP19A1, FABP4, CCN4, FURIN, HSD11B1, CD68, HJV, CPB2, NPR3, LPAR1, FSTL3, ERN1, MAOA, NPY, RBP4, LTF, ACVR1C, TSC22D3, HTR2C, DDIT3, SELE, TRPM5, MRAP2, SERPINA6, IRS1, SPI1, OPRM1, PINK1, SLN, PLIN2, CXCL2, DUSP1, GALP, MME, CMKLR1, MMP12, CYCS, STX1A, CD83, COMT, DGAT2, STAR, LYPLAL1, MAPK14, NRG4, MBL2, PROC, ATF3, CCR5, APOA5, NR1H4, COL3A1, LCAT, NCOR2, TRIM72, SGK1, SAA1, APOE, TRA2B, ACHE, PHLPP1, C1QTNF6, BGN, GAPDH, SPX, TNFSF14, APOB, TBX21, MRC1, ELANE, GFAP, PLA2G7, GPR84, CD14, ITGAX, ADRB1, GSTA4, IAPP, ITIH5, OLR1, SERPINE1, PDE3B, NLRP3, VLDLR, ADAMTS13, CRAT, TNFSF11, MPO, CFD, MC3R, KLB, BDKRB2, PNPLA3, C5AR1, HCRT, TBX15, SULT2B1, FBXO32, ACVR2B, PPARGC1A, NPPA, ANGPTL8, HNF4A, CXCL14, PYY, CD180, AGTR2, ALPI, ACSS2, ITGAD, TNMD, CCND3, NPC1L1, CRP, SERPINA12, CORIN, CHRNA7, STEAP4, PRLH, NR3C1, CYP2E1, LIPG, EPHX2, GYS2, MEST, TFRC, OSM, GPR119, S100B, IRF7, BDKRB1, SOCS3, HP, PMCH, UCP2, PECAM1, TTR, APOC3, ITGAM, ABCA1, CRHR2, CCDC3, C1QTNF5, CASP3, CTF1, CD4, MMP14, ASIP, PRKCQ, JAK2, SFTPD, CD69, TCF7L2, CXCL1, GPAM, F3, SLC12A1, G6PC1, MMP19, ORM1, FETUB, REN, GHSR, PDYN, KLF15, PLIN5, NTS, GIPR, IL33, CCL7, SERPINA4, KLF4, ELN, IGFBP2, F7, SOD2, NCF1, NNAT, SMAD3, NR4A1, PRKCD, ENHO, OGT, KITLG, HDAC4, IRF4, SELENOP, CD40LG, FGF1, BCHE, APOM, BGLAP, CXCL5, OMA1, LDLR, SIM1, AACS, CARTPT, PDK4, FABP3, CX3CR1, GRN, CYBB, CASP12, SHBG, SRD5A1, TNFRSF11B, GPT, DRD2, HK2, NAMPT, AHR, GNRH1, CETP, ATG12, SOD1, MC4R, OXTR, CES1, DGAT1, SFRP4, CIDEA, SLC6A3, ALOX5AP, SLC2A5, DBI, LBP, MFN2, NPPB, OXT, CCKAR, TRIB3, FFAR4, RETN, GAL, IL6R, XDH, HSD11B2, TBXA2R, POMC, GSTK1, FGF23, BRD7, LOX, G6PD, NR3C2, MYD88, NHLH2, SNCG, CP, C1QTNF1, IRAK1, LIPE, NPR1, C1QL3, C3, LPIN1, BCAT2, FGF21, TFAM, CYP2C9, NRIP1, INSIG1, CERS6, CPE, SLC22A2, GIP, ITLN1, GSK3B, VWF, SLC6A4, TH, MAP3K8, PLTP, CCL11, CD1D, CD163, TNFRSF1B, SLC2A4, SELP, SLC15A1, PRKCB, ACOX1, CD36, C1QTNF12, QRFP, ANGPTL4, SLC22A3, CCL3, GPR55, F8, MFAP2, SLC5A1, HSPD1, SOD3, LECT2, ATP2A2, GOT2, ATG7, AZGP1, RARRES2, AHSG, ELOVL6, LOC102724197

Column: peerj-08-9302-s001.xlsx-TC_Obesity_CommonGenes-Gene_Symbole
Genes (161): TNF, PGR, RPS6KB1, SPARC, ADIPOQ, GRK2, INSR, DUSP6, HIF1A, CTSL, BAX, CCN2, VEGFD, HAMP, ALB, PARP1, GLP1R, ENPP2, FGFR4, CALCA, ALOX12, CSF2, CDH1, SIRT1, EDN1, NOX4, ANGPTL2, ITPR1, PTH, GPX1, FBN1, PTGS2, CDKN1B, KDR, FN1, LGALS3, CCL2, EGFR, E2F1, EIF2AK2, FBP1, S100A9, CXCR4, CCL5, MAPK8, SIRT3, CNR2, PON1, CTSK, TLR3, CXCL8, ADIPOR2, GC, IL22, IL1RN, S100A8, CD44, SORT1, ADM, AOC3, CCR7, WNT5A, NNMT, VEGFA, PC, RAPGEF3, TSPO, ESR1, HMOX1, MMP2, IL1A, APP, CEACAM1, GH1, HMGB1, ALOX5, ICAM1, P2RX7, MET, CLU, IL17A, TP53, ROCK1, HDAC6, VCAM1, GDF15, PTPRF, IL1B, MDK, NGF, AMH, TLR2, MTOR, THRB, FOS, TRH, ADIPOR1, LEPR, TGFB1, ATM, BMP4, CTSS, EIF2S1, CXCR2, STAT3, MMP9, MAPK1, ATG5, GPD2, VEGFC, GNAS, ANGPT2, BDNF, LCN2, MMP3, SHC1, SNAI1, PIK3R1, IDO1, SERPINC1, HGF, TIMP1, INS, CXCL10, CXCL12, CST3, CTNNB1, TLR4, DCN, KDM1A, ABCB1, IL6, GPX3, CCDC80, GJA1, FGF2, GPER1, FGFR1, STK11, PRKCE, IGF1R, DEPTOR, POSTN, FOXP3, HSPA5, LEP, AGER, LRP1, SPP1, DPP4, IRF5, PPARGC1B, MIF, CHI3L1, CAV1, TSHR, SIRT4, CYP3A4, MMP8, MFGE8, KLK3

Column: peerj-08-9302-s001.xlsx-TC_genes-Name
Genes (859): HABP2, HUWE1, PRKAR1A, RAP2B, ACKR1, RBBP4, LRG1, NECTIN4, CCKBR, REG3A, IL4, AOC3, PRL, ATG5, CITED1, ROCK1, PDGFRB, ZNRF3, SORT1, KMT2D, HEMGN, TRIB1, HNRNPD, CDC45, CLDN10, NTRK3, GNAQ, IL22, DERL3, RAB11FIP3, MFGE8, AKT1, ELK1, BMP3, TEKT4, CDC23, TG, KRT20, PGD, ADAMTS8, DUSP6, NRARP, NGF, ITGB1, INSL3, SLC1A5, IL17A, PAX8, CDKN3, RARA, CSF3, GJB3, MKI67, TRPV6, IL17RB, S1PR1, C14orf93, TP53, EGR1, S100A9, NFIC, HLA-G, XIAP, PDLIM7, PIK3CB, LASP1, SOX15, TCEAL9, FHIT, VDR, LAMB3, RORC, ECRG4, AURKC, BAX, XRCC4, SSR1, CXCR4, ABL1, HOXD10, DNMT3A, IDH2, LDHA, GRK2, MYCL, FBN1, RAB11A, HIC1, SNAI1, BHLHE41, MYC, PTX3, ADCYAP1, MUCL3, MAPK8IP1, PTTG1, SENP1, SNAI2, NRP2, REC8, LRP1, SSTR5, TLR10, ADIPOQ, MSLN, ERBB4, XRCC5, HDAC6, PRKCA, MRTFA, NKX3-1, SLC26A4, PTMA, PGR, POU5F1, FGF2, RCAN1, CDC37, AGER, LEP, BDNF, DUOX2, DCN, LGALS8, TLR2, TERT, KRT8, MAGEA4, RARB, ECM1, NNMT, FEN1, NCAM1, CFL1, NME1, ENO2, SOX17, PRAME, CLU, PTTG1IP, PTMS, RUNX3, FOXE1, RBAK, GOLGA5, B2M, PLD2, TACR1, ALB, EIF4E, PRDX1, IGFBP7, CSE1L, CCL5, KRT19, SERPINC1, EGFR, DOCK10, XRCC3, SPP1, CYP26B1, PTPRJ, THPO, WIPF1, KLF5, TFF3, IL32, ANO5, ZNF677, TPO, NODAL, HOXC10, KIF3A, PTGS2, GARNL3, PPARG, PC, PDGFRA, CAT, NCOA3, PRKCE, ADIPOR2, PLK1, NCOA1, FAS, ALOX5, A2M, RAPGEF3, IFNG, KISS1, HSPA5, ADIPOR1, CNR2, IRF5, TMT1B, SFN, MDM4, TSHR, CYBA, RAD52, GPD2, ALDH1A1, FZD6, CST3, TIMP1, P2RX7, MMP8, HIF1A, XAF1, DEPTOR, IL1R2, RAF1, DIAPH1, MED12, NOX4, TNFSF8, SLC2A1, FGFR2, USP26, ADAM17, CYP2D6, NOTCH3, THRA, ABCC1, PTPRF, HSPB1, S100A8, CCNE1, NTRK2, PTCH2, HAMP, MSRB3, GC, ABCB1, VEGFC, GSTM1, ETHE1, PDZK1, AKR1C1, CREM, GLS, HK1, BSG, ANXA3, CCN1, WNT5A, BTK, HRAS, EDN1, IGF1, INSR, MTDH, CXCR1, CD82, TLR4, MT-ND1, LGALS3, ROS1, CRYAB, AURKA, KISS1R, BAG3, TRIM28, IFT88, LTBP2, MSI2, TP73, CDK12, TIAM1, LGALS1, GPX5, ALK, PFKFB3, SPHK1, KDM5A, ASH1L, TRIM29, CXCL10, APP, ILF3, AKT3, IL1A, KDR, PDZK1IP1, MT1G, GPX3, CCNG2, NF2, GPC3, NUMB, MLH1, CHD4, MCM7, PFKFB4, BLACAT1, XRCC1, DUOX1, RB1, VIM, SAMD11, PAK2, VDAC1, PIWIL2, RASAL1, SIRT3, CTSK, TRPM3, KSR1, NDUFA13, RTN4IP1, RAP1A, TGFA, ATG16L1, AKAP9, NIBAN1, TM4SF1, RYR2, CYP3A4, CRABP1, CBX7, SDC4, FUCA1, CDKN2A, S100A11, TNFRSF10B, GATAD2A, HSF2, DEUP1, CCDC80, SLC7A5, ERBB3, WWTR1, PROS1, CD44, VEGFD, MTOR, UBE4A, COL11A1, ZIC1, IL1B, MUC16, EPB41L3, GRB14, ADM, TRH, LIPH, YY1, HSP90B1, GAP43, SLC1A3, IGF2, PAK1, HGF, TNFSF10, BHLHE40, LMNA, KLF2, EHD1, EGF, BRCA2, POSTN, LEPR, RAP1B, TSPAN13, HMGB1, PKM, IL27, CXCL8, TGFB1, FADD, GSTT1, PPM1D, RXFP1, BCL2L1, TUBB3, NOTCH1, DIO2, FOXA2, EZH2, GCLC, PFKFB2, BRCA1, TRAP1, UGT2B7, CPSF2, EIF1AX, TFAP2C, IL21, RUNX2, RLN2, GSTP1, UNC5B, HS6ST2, TF, CXCR2, PTPN2, S100A4, SRP72, CCDC6, DKK1, FXYD5, MCM3, SMAD7, NTRK1, ANGPTL2, UCHL1, PHB1, FGF3, LRIG1, RXFP2, CGA, CDH2, TACSTD2, DACT2, TLR3, TMSB10, GRK5, ATM, VCAM1, MADD, CCNA2, PPARGC1B, IL11, MUC4, FOXP3, NDRG2, PTCH1, SPINT1, ACOT7, PTPN11, DICER1, SPAG9, GPER1, TBX1, CTSB, FOSL2, GABRB2, SCD, IRS2, LMTK3, USH2A, BCL2, SDHC, AURKB, STOML2, PROK1, KIT, ESR1, CCND1, AKAP4, CFLAR, LAMC2, NRG1, AKR1C2, LIG4, EPHB3, OCIAD1, SDHD, NKX2-5, TNC, HNRNPK, DKK3, CDC25A, IL1R1, SP1, EDNRA, LRRK2, S100A13, EP300, PBK, ENO1, KMT2C, AMH, FOSB, IL17RA, RASSF1, LPCAT2, CYP1A1, MRC2, NCOR1, HOPX, FZD8, CDH1, BUB1, MAP2K1, ETV6, NRCAM, HOXB4, SLC5A5, STRN, NME2, SPRY4, GDF15, GJA1, KL, CHEK1, SKP2, TRNT1, GABPB1, SREBF1, CDKN1A, FAM168A, PSME3, ANGPT2, CARD11, GNAS, S100A2, TIMP2, TUFT1, EWSR1, FRS3, TRIM44, FOLH1, MET, SIRT4, NAPSA, GAS1, CYP3A5, SEC62, NR5A1, SIRT7, EPHA1, ADGRF1, CBY1, STAT3, TSPO, FYN, HMOX1, MTHFR, FGFR4, CHI3L1, E2F8, BTD, TWIST1, PTH, ALDOA, CTSL, JMJD6, SPARC, ASAH1, RBM10, RAP2A, CSF2, IL2, SLC5A8, ING5, OGA, PJA2, OTUD1, LIF, IL1RN, EIF2S1, SDHB, NRAS, PIK3CD, ETS1, C4A, TSG101, P4HA2, VIL1, HMGN4, PLAUR, ITPR1, SIRT1, CDH16, TPI1, NGFR, TEK, E2F3, H2AX, CDK2, SOX9, CTCF, F2RL1, CDKN1B, P3H2, NBDY, TFAP2B, LRRC52, SPRY1, RASGRP3, MGMT, ANXA5, SMARCA4, MR1, TSC2, SLC6A9, MIF, IL10, CHEK2, AXIN1, ABI3, RAP2C, MMP2, CEMIP, SOX11, PITX2, THRB, CTNNB1, MAP3K14, TIMM44, COL1A1, ICAM1, ITGB2, CA12, CREB3L2, GH1, L1CAM, LRP4, PDGFB, CEACAM1, ABI3BP, NKX2-1, FGF19, KLK3, UPP1, CLDN1, TNFRSF10A, PLAU, ID1, CRIP1, HAND1, ANXA1, ACBD5, ESRRA, MMP9, CXCR3, SLC3A2, IDH1, VEGFA, DEPP1, JAK1, CCR2, ZEB1, SRSF1, DDR1, TNF, APC, YAP1, SHC1, LPAR5, ELF3, GSN, GABPA, GLP1R, NOTCH4, ZNF367, PDGFC, UXT, TRIM8, DAPK1, CXCL16, LRP1B, NTF3, CREBBP, BASP1, HMGB2, STC1, DIRAS3, STK4, CXCL12, SMURF1, FN1, BECN1, CCR6, ADGRE5, CDH6, PRDM2, HMGA2, MDM2, ESR2, PEBP1, MEN1, TENM1, TAB1, ILK, FOXM1, CCNA1, KRAS, BRAF, CAV1, MREG, USP22, ACKR3, HMGA1, DLL4, SERPINA5, PTK2, DUSP26, PARK7, TMPRSS4, FOSL1, HDAC2, CNTN1, NFE2L2, IGF1R, CTSS, GPX7, FOS, FAM133A, TOP2A, C1QL1, PROX1, FOXA1, SASH1, INPP4B, FLT4, GPX1, PTEN, HTRA2, DMP1, SLC16A3, STK11, INAVA, DUSP4, CYP27B1, IL22RA1, MMP27, ABCG2, MERTK, ETV5, ALOX12, ERRFI1, CYP24A1, TCIM, NCOA4, KDM1A, ARG2, KIF5B, PIK3R1, SOSTDC1, ACACB, ELAVL1, TIMP3, FHOD3, TWSG1, TNFRSF12A, CALCA, GNA11, ADORA1, RASSF10, CLDN7, CD74, RPS6KB1, MUC1, SLIT2, SPRY2, S100A10, ERBB2, IDO1, FLCN, LCN2, MCM5, AR, FRS2, NECTIN1, BIRC5, RAD51, SMAD4, SIRT6, SERPINA1, PARP1, AXIN2, CCR7, HTRA1, RREB1, FOXD3, MT-ATP6, UBE2C, CCN2, HYOU1, EIF2AK2, DPP4, ITCH, IL6, ATXN7, KRT7, POT1, CCNB1, CXXC5, LIMK2, WRN, RAP1GAP, IGF2BP3, MMP3, MAPK8, SLC16A1, THBS1, TXNIP, NT5E, PCBP1, CSF1, WNT10A, CXADR, HIPK2, FGFR1, DIO1, TMC6, RXRA, PDCD1, RASSF2, GYPA, OSMR, MAPK1, NDRG1, GINS2, TGFBR2, CDC14B, CCL2, IL11RA, MAPKAP1, E2F1, ST14, AIP, GPRASP1, NQO1, SRC, MMP1, RASSF7, HDAC1, MAGEA3, MDK, RAC1, CERS2, ALCAM, IQGAP1, PGRMC1, NES, PON1, JAZF1, RET, PKHD1L1, NQO2, MSH2, BMP4, ARL11, EPCAM, CD274, PIK3CA, PYCARD, INS, CTSD, RRM1, PDCD4, ST13, PRDX6, FASLG, SETD2, B3GAT1, SERPINB5, FBP1, PATZ1, ZCCHC12, ENPP2, ST6GALNAC2, CBX3, PLD1, PCSK6, KMT2A

Column: peerj-08-9302-s001.xlsx-Mega_Analysis-geneName
Genes (336): SERPINA6, CYP1B1, CD1D, MMP19, APLN, CXCL14, APOB, MYD88, PHLPP1, SNCG, MFAP2, ELOVL5, S100B, CRP, ALOX5AP, SST, ENHO, CYP19A1, LTF, CASP1, AACS, LOX, ASIP, MEST, F8, NNAT, NRG4, PRKCB, C1QTNF12, CD40, F2, HP, HNF4A, MRAP2, GSTA4, HSD11B2, LPAR1, DUSP1, CYP4A11, RETN, LCAT, TNFSF14, PLA2G7, EPHX2, IRF4, CCN4, COMT, SERPINE1, ADRB1, HJV, HK2, TRIM72, CCND3, GPR84, C3, FURIN, XDH, OLR1, LOC102724197, GOT2, FSTL3, RARRES2, ELOVL6, MMP14, LIPE, OXT, SERPINA4, IGFBP1, SGK1, NPPA, STEAP4, TFRC, ACHE, IL18, CPB2, C1QTNF5, TNFRSF9, CCKAR, TCF7L2, AHR, GALP, GAL, CCL3, APOA5, ANGPTL8, SLC15A1, CXCL2, TNFRSF11B, SRD5A1, SLC2A5, ADRB3, GPR55, ST3GAL5, BCHE, FABP4, FGF21, PECAM1, ATG12, CETP, GFAP, GSK3B, TLR9, PRKCD, PYY, ACVR2B, C1QL3, TH, PRKCQ, CMKLR1, MFN2, PLIN2, JAK2, CXCL5, NAMPT, ADAMTS13, IRS1, SGMS2, CD180, SMAD3, ITIH5, SPX, ATRN, ITGAM, GYS2, AGTR2, PPARGC1A, MC4R, OMA1, PDK4, NCOR2, SLC22A3, NR1H4, ALPI, SULT2B1, CERS6, BGN, IAPP, GSTK1, CP, CD4, F7, SFRP4, ATP2A2, TLR5, FOXO1, FETUB, ACOX1, CD14, ATG7, FBXO32, NRIP1, CD40LG, NPPB, LIPG, CD69, SLC22A2, CD83, GUCA2B, CD68, APOE, TFAM, SLC6A4, C5AR1, CCR5, NR3C2, CPT1B, LBP, OSM, TRPM5, C1QTNF1, LECT2, AHSG, GIP, DUSP9, DBI, H6PD, BDKRB2, SH2B1, PEMT, CCL7, NPR3, APOM, UCP2, IRAK1, CARTPT, CASP12, HSPD1, STING1, BRD7, NPY, ELANE, ORM1, TRIB3, ACSS2, GNRH1, DRD2, SLC2A4, TBX21, KITLG, SERPINA12, C1QTNF6, DDIT3, HCRT, CASP3, GSR, TBXA2R, PCSK1, BACE1, ATF3, COL3A1, PINK1, TBX15, NR3C1, FGF23, SELE, ITGAX, CYBB, TNMD, FGF1, STAR, GHSR, APOA1, SLN, LPIN1, MAP3K8, MAOA, KLB, CTF1, GPT, NTS, RHOA, SOCS3, TRA2B, PNPLA3, RBP4, NCF1, G6PC1, SFTPD, VLDLR, FFAR4, GIPR, LDLR, TSC22D3, MBL2, BDKRB1, AGTR1, SOD3, GRN, VWF, F3, SLC6A3, PROC, TRIM63, GPAM, CX3CR1, MMP12, SERPINF1, KLF15, BCAT2, ERN1, ACVR1C, IRF7, IL33, SIRT2, AZGP1, CORIN, NPR1, HSD11B1, CYP2C9, SPI1, PRLH, MAPK14, GAPDH, OXTR, CD36, CXCL1, CPE, SOD2, CRAT, DGAT2, SLC12A1, MC3R, CFD, NHLH2, PLTP, NPC1L1, IGFBP2, PDE3B, SELP, TNFSF11, SOCS1, SIM1, OPRM1, MPO, ITLN1, SOD1, PLIN5, ABCA1, G6PD, ELN, APOC3, CRHR2, STX1A, GHR, KLF4, NLRP3, CCL11, TTR, PDYN, TNFRSF1B, SLC5A1, OGT, HTR2C, IL6R, CD163, MTTP, MME, HSPA1A, ACE, PMCH, SHBG, LYPLAL1, CIDEA, HDAC4, POMC, FABP3, REN, MRC1, CYCS, CCDC3, INSIG1, CYP2E1, DGAT1, NR4A1, ITGAD, ANGPTL4
